Paper: PMC2204013
Gene lists read by software from the paper's tables and supplementary files (Rummagene). Names were converted to human gene symbols, whatever the organism studied; row order is not kept.

Column: 1471-2164-8-384-S3.xls-Sheet1-Unnamed_0
Caption: "Megakaryocyte differentiation", we curated a list of 57 Mk genes based on existing literature [4,24-**3**]  Additional file 3Listing of Mk-related genes based on literature review. The complete Mk-associated gene list is presented with common gene name, description, and appropriate references from the review literature  Click here for file
Genes (57): ETS1 SELP CXCL5 P2RY12 GP1BA CCNE2 BCL2L1 TUBB1 CCL5 MYH9 RUNX1 TAL1 PPBP CD36 BCL2L11 CDKN1A CD9 AURKB CCNE1 GP6 MYB ITGA2 F2R CBFB GATA1 P2RX1 ITGB1 TNFRSF1A PF4 NFE2 ETV6 RAB27B MAFK MCL1 ITGA2B GATA2 MAFG HSD3B1 ZFPM1 ITGB3 FLI1 TBXAS1 CCND3 GP9 GP5 RABGGTA HSD3B2 MPL CXCL12 ITGAV P2RY1 CCND1 ITGA5 GP1BB VWF BCL2 CXCR4

Column: 1471-2164-8-384-S4.xls-Balduini-Unnamed_28
Caption: Mk cells that had been sorted into discrete developmental stages by light-scattering properties and CD**4**  Additional file 4Expression profiles of the differentially expressed members of the Mk-core gene set (as reported by Balduini). These genes were differentially expressed in our cultures as described in the text. Color denotes degree of differential expression (saturated red = 4-fold up-regulation, saturated green = 4-fold down-regulation). The first block shows average expression ratios across the biological replicates (n = 3) for the designated samples with respect to day 0 CD34+ cells; the second block shows expression ratios, averaged across the biological replicates (n = 3), with respect to the average expression from days 1 – 4.; the third block shows average expression profiles with respect to equivalent-day G cells (day 12 Mk vs. day 11 for G cells) (n = 2); and the last block shows expression profiles of G cells with respect to average expression of G cells on days 1–4 (n = 2)  Click here for file
Genes (53): VWF PRUNE1 ASAP2 ACTN1 PDLIM1 MYOM1 LTBP1 FYB1 GJA4 DOK1 WASF3 DNM3 THBS1 CD9 ADCY6 EIF4G3 SLC2A3 PF4 DIAPH1 ITGB3 ITGA2B CLU KIF2A PRKCD EMILIN1 SALL2 ABCC3 CALD1 GNB5 PLEK ILK DAB2 HGD CD151 BDNF CTDSPL CXCL3 PPBP INSIG1 RAB27B CDKN2D ANXA3 FCER1G GNAZ NRGN NFIB GCKR ITGB5 VDR PTGIR SQLE GP9 LAT

Column: 1471-2164-8-384-S2.xls-reproducibility-GeneName
Caption: The three biological replicate cultures showed highly reproducible gene expression patterns (see Additional File **2**)  Additional file 2Reproducibility of expression profiles in biological replicate Mk cultures. Data shown for all genes that were at least 2-fold up- or down-regulated versus day 0 in at least two samples across all 25 total sampling points. Color denotes degree of differential expression (saturated red = 4-fold up-regulation, saturated green = 4-fold down-regulation)  Click here for file
Genes (2131): H4C9 STK4 SORBS3 TSPAN5 PTGER3 FZD5 MCUR1 DKK1 CSRNP1 SIRPA SLC12A7 CUZD1 MRPL14 ZMPSTE24 APOBEC3G ARMC8 GNA15 SPMIP5 STX3 ATP8A1 EMX1 PKMYT1 COL16A1 RIN3 TULP1 ADRB2 NFKBIE HOXA5 NR0B1 BCKDHB MAGOH UBE2S GPR183 TNFAIP1 RGS11 ZFP36 SCRN1 BST1 LRRC8D CBX5 PPIL1 RPL29 STK26 SLC27A2 MSN HMGA2 RPL18A SUPT16H DUSP6 GALE IMPDH2 CD52 TRIM24 MT1X ZNF136 CLK1 MIER1 HCK JUNB TSPAN3 GIMAP5 TNNT1 STARD8 EME1 ZNF107 KIF22 CDKN1C H4C3 TNFSF13B LIF PRICKLE1 BAALC HYAL3 P2RY1 IRAG1 PKHD1L1 LAIR2 ZNF257 BORCS7 BACH1 FIGNL1 ZBED3 TSFM ERGIC3 GSTT2 CDK2 GOLIM4 ACVR1 RGS1 EIF2AK3 LILRB3 RASGRP3 RBPMS RNF24 GP5 OSBPL6 ZNF415 UBE2T CCDC6 SDR42E1 EREG ARPC1B HILPDA KIF5B ADGRE1 GLA CFAP20 ADIPOR2 SLC2A3 PLK2 KDELR2 MPO GNE HEBP1 ZNG1B CTPS1 BAMBI WIPI1 REC8 NET1 SPRY2 ECI2 PLEKHA5 CD83 GDF15 ZBTB18 ALOX12 TBL1XR1 PGM2L1 POLQ SAMD9L XPA HBE1 IGLL1 WDR26 MAD2L1 ROBO4 H2BC11 RPL15 RIMS3 AMY1A RARB HLA-DRB3 ZNF253 PLOD2 APPL1 HNRNPA1 ARHGEF17 PTCRA AKR1A1 MCM6 ID3 NR4A1 PLA2G4A NCKIPSD MAP4K4 AR RBM39 BUB1B C1orf21 UGGT1 EZH2 FOXJ1 ANXA1 TRA2B LCMT2 KIF2C OSM PDE8B PDP2 GRPEL1 CTSA GAS2L1 IFT88 H2AC14 SHC1 BNIP3L RCN1 GPR65 PIGH FKBP9 H2AC16 VWA5A PMS1 H1-5 GEMIN6 PYDC1 SOCS2 TBXA2R CCND3 TLE1 SIGMAR1 SELP ITGB2 PRKAR2B MAP3K5 NOB1 HES1 PDE4B HBA1 SCAF4 SHMT2 ZFYVE21 RAD54L DOK2 CEP55 TSPAN6 CENPN NIF3L1 SLCO4A1 PGM1 POLR2H HDGF PIM2 HMMR ZFP82 APOC4 UBQLN1 MYCN KLF5 KIF24 SPATS2L CTDSPL PSMD1 CRIP1 SLC10A3 MAGEB4 DYRK3 CCNE1 ZDHHC11 ZNF626 TYMS PYCARD IDS KLF6 SSH1 CEBPD EIF3D MAGED4 MTCH2 ZNF185 RRM1 ZNF175 XAF1 CYTH4 ASAP1 MYL4 RIOK3 TASL FDFT1 MEX3C MFAP2 CCNB2 PSME1 AURKAIP1 ZNF486 SQLE PDIA4 VAT1 DDX3X SPTA1 CTSV RTL6 DNMT3B ZNF395 CENPK PROSER2 DAAM1 ICMT MBOAT7 SUSD1 DMKN IER5 WFDC1 TREX2 PHC3 IL12RB2 DNAJB4 COL10A1 CD164 MPP7 GYPC ZNF117 HERC3 NPL HDAC7 ACTN4 SKA3 SCRN2 COCH EFS CSTF2 HLF SPRY1 LIG1 RRM2 SDC3 AACS C19orf33 CMTM5 FYCO1 ADGRG1 TNFSF10 SETDB2 GPRASP1 TFPI ZNF22 DNAJC15 UBR1 CYP51A1 GRAP2 PRCP RIGI ATP8B4 MAFF ANXA4 ANXA3 DEPDC1 UBQLN2 CARMIL1 PHLDB2 H1-2 SRC S100A4 PRTFDC1 KEL ZNF19 RIT1 FOXP1 BRD8 IFI27L2 LMNB2 ATP6V0A1 MRPL50 NOA1 WNT3A FADD NAT1 IRF1 CDCA2 STK17B APBA2 PAPSS2 ACTR3 DYNC2LI1 MCTP1 DNAAF4 RAB27A CIITA ADAMTSL1 TMEM59 SPTSSA AHNAK IKZF1 SIRT7 RSU1 FHL1 RNASE3 VILL IL6ST RTKN2 RGS6 MMRN1 ZFP36L2 RASSF1 ZMYM6 FDPS ADPRM ZNF219 DHRS7 NTHL1 PRKCZ B3GALT4 PRKCH FOXM1 TFB2M SIPA1 CACNB2 EFNB1 MINK1 CTNS RRP15 H2AC25 CST7 PMP22 CCNB1 LILRB2 ATAD2 DDX3Y SNRPG LRRC8B GLIPR1 ZNF44 SERPINB1 EGR1 EPCAM F2R LRP12 TBCC ITGB1BP2 MAMDC2 CTTNBP2 FNBP1L EFHD2 IFT57 SLC44A1 NOP16 KIF15 LSM3 H1-3 SBDS PRELID3A BEX1 M6PR TCEA2 LCE2A GGH GAA CARF RPL36 DNM3 MPL CDKN1A CASP2 FGFR1OP2 KPNA1 KIF3C CDC37L1 INCENP PANK3 HLA-DQB1 ARHGAP18 DENND5A RGS10 HLA-DPA1 ZWINT FBXO5 GEMIN4 SH2B3 GP1BB THBS2 SAMSN1 TMEM33 CYB561 WSB2 ARHGAP21 HELLS MRPS14 HSD17B11 ZNF16 EVI5 MTMR1 TOP2A TJP2 THBD NME8 TUBA4B PFDN4 ODC1 MCMBP NINJ1 LMNA OSBPL3 LY96 PTEN BTG2 CKAP5 PCYT2 RECQL CRYL1 TXNIP TRIM14 CASP5 DYNLRB2 SLC6A4 DLC1 MYB LYPLAL1 GPNMB MYO10 PTGER2 DDB2 MRPL51 APP BTBD3 H1-10 RDM1 CTR9 FXYD6 TK1 OSTC ACP6 TEC NR3C1 SMIM3 KCTD10 TREML2 KCTD20 TLK1 CCDC22 FAM78A FLI1 TRIT1 EIF3E CALN1 WDR3 TATDN1 HDLBP C9orf40 USP18 ELP2 MYO5C CASP8 CMAS H2AC11 ITIH4 ABCA5 ANKRD36 PNISR SLC35B4 ABCB6 TBK1 PHF13 ANXA6 MT1H AUTS2 TGFBRAP1 KIF20A STK33 SRI CDT1 AMT RBM38 CAPN2 HOMER1 PFDN5 RABL3 SH3YL1 KCNE3 UGP2 DNMT3A CD2 IFI16 MC1R DEPTOR KCNH8 SCAMP2 ARHGAP15 H3C6 CHRNB3 RBBP9 THBS1 TDG SMPD3 HAGH MYO19 RNF144A ACOX1 TOMM40 ARL4C NCBP1 HTRA3 H2BC13 RFXAP GALNT2 CALML4 REEP3 P4HB TPST2 B4GALT4 TNFRSF8 NFIA RAB8A FCGR2A AADAT TAB2 PYCR1 FXR1 PAXIP1 BBS1 SLC24A3 NFKBIA KPNA4 TMEM25 BEND7 GK LY75 GLRB RCAN1 BRIP1 EXPH5 FNTB MARCKS DNAJC27 EFNA1 INSIG2 ZNF184 SC5D PAIP2 ENO3 EXOSC3 NAALADL1 DAB2 PLAGL1 STX11 KAT6A TOP1 TCF4 CAND2 B4GALT2 TSPYL5 GAB2 LTBP3 IL7 SLC2A5 SERPINA11 RBMX KARS1 PRSS23 LOXL3 H2BC5 POLA2 CTSF RNASET2 RAB27B PLXDC2 NEFH RPS9 H3C4 ITM2A MPIG6B PSMF1 CYLC2 CMTM3 SLCO2B1 ZNF83 PRKDC CLIC4 SCHIP1 BRI3BP ATR OSTM1 ESRRA NID2 NAP1L1 GRPEL2 STIP1 TRAF5 H2AC12 MMD PYM1 GTPBP3 BUB1 MCM4 CCNA2 TIMM10B MRPL35 SNRNP25 LZTFL1 HTR1F PML TBL1Y RMI1 CDHR1 ACSS2 IRX5 CASP8AP2 PTX3 PDXK PLCB4 CDR2 KLF9 RAD51 THG1L CREB3L4 BTG3 CD69 MOB4 IER2 CSNK1E ZNF521 MYCBPAP RNF19A H3C10 RAG1 FBXO32 AREG LHFPL2 LSS CMTM7 ARHGEF18 E2F2 EIF2S3 CD99 PTPN11 ELOVL6 MCCC1 ZNF25 PAFAH1B3 SLC43A3 GAL ANAPC16 GBP3 RFC4 MRGBP HMGCS1 EPX AP3D1 TRO MTIF2 OGT DIAPH2 RMND1 BOK NEK2 C1GALT1 ITGA4 CDC7 FEM1B ZFHX3 BMP2K EXOSC4 NUSAP1 BIRC3 PPIL6 TNFRSF25 P2RX7 PBX1 PLPP3 PNMT TCOF1 SCPEP1 CBFB CDCA8 AOAH RGR H3C14 FHL2 RAB35 RAB38 DAPK1 EIF3M JPT2 BACH2 NBEA FADS2 CDCA7 LAIR1 TNFAIP8 COX6B2 LGALSL GCLM H2BC21 IGFBP7 CATSPER2 DUSP1 FAR2 SPATA7 CFAP161 PLAC8 DTNBP1 PTPN13 IFT74 APOBEC3A MGAT2 TOPBP1 ITPR3 CFH DHCR24 COX17 PARP16 GSN KAT2A AVP ECSIT UCHL1 MFN2 NRBP1 PSRC1 DOLK CXCR2 GPR37L1 RDH11 BSPRY HOXA10 CHAF1A SUV39H1 AGTPBP1 KIFC3 ADAM8 SPINK2 CPEB4 SLC24A1 IFI44 SACS NR1H3 YBX3 SDCCAG8 BBLN COMTD1 MESP1 NIPSNAP1 MYBL2 THEMIS2 WIPF1 CXCL8 PSMC3IP ARPC4 NUF2 C1QTNF4 ACSBG1 RACGAP1 ZNF430 ZNF282 NAP1L2 AMY2A ANKS6 ID1 EAPP TNFRSF1A NIBAN2 TMEM254 MLF1 ZNF529 CLTC H2BC14 ARHGAP22 LEFTY1 NCAPH CHFR AMACR HSD17B4 TRPS1 RIC3 GGTLC1 BCL2L12 CASP4 TSPAN2 GMNN RYR3 MED14 ZNF277 TXLNB CDK6 CENPE SUPT3H PJA1 KLF2 DUSP5 PF4 DDX28 SYPL1 TAL1 C1GALT1C1 LDLR CRHBP HLA-DRB4 EFCAB11 FKBP1B FURIN HMGB2 MTBP FANCA PLEK HCAR1 C1QTNF3 RELL2 CDK20 CTSG TESMIN CD226 SLC16A7 CXCL12 SAE1 GALNT10 ACAP1 MTERF1 CD53 CLCN4 CDC6 GFOD1 EMCN IL17D TPD52 PSMD11 SYTL4 ELMO1 VASH1 TTK TP53RK FASN C10orf88 REEP5 STAB1 ALYREF GBP5 RGS16 WWC2 SMC2 SERTAD3 HMGN3 CHEK1 EAF2 EIF5B CXCL3 EIF4G1 RFC5 NCF2 CYBA BBX RHOH PDCD5 ESAM CAST OSER1 BIN1 GYPB NUDT3 CFAP45 ITGA2B STYK1 ME3 APOOL KPNA2 KCNH2 NCKAP1 FAM216A ITGA6 LIPH LAPTM4A CHTF18 DLL1 NEURL1 PUM3 BTG1 TEX2 ZNF404 AP2B1 ERAP2 SQOR NAV2 CAMK1 CLPB SAYSD1 EMID1 ITGB3 APLP2 H2BC26 PPFIBP1 PSMB8 PRADC1 STAR LSM4 CD93 ROCK2 HBA2 GINS2 ARHGEF12 EXO1 COX7A2L TRPC6 RNF11 ATP6V1D MERTK DPH5 CHEK2 DCBLD1 PROS1 SREBF1 C7orf25 NXT1 LRRFIP1 ZNF614 CIRBP LAT MFSD12 IL18 SSBP2 CGREF1 MX1 KLF1 TAMALIN FADS1 GP9 VCL GATAD2A TWF1 PSIP1 DIAPH3 SSX2IP NEURL2 DOCK11 S100A6 TSPYL4 POMC CCNE2 ARL6IP5 MRPL17 CD81 SESTD1 CAD KIFBP CDKN3 EVI2B MBD3 FBXO21 RTN2 DTX3 S100A10 ZCCHC2 MMADHC ATP6V1E1 CCPG1 RCSD1 ABLIM1 ABCB7 RPS3 ICAM5 PAM SHOC2 DDX50 PFN1 GPRASP2 EFHC1 SOX4 OIP5 PBK CPVL PXDN CFLAR SORL1 DNAJB6 NUDT10 KIFC1 MEF2C STEAP3 HGD LRP10 REPS1 QPRT NT5C2 CCR7 CDKN2D POLD1 GALNT12 SNX10 CCRL2 QTRT2 NUCKS1 LGTN NPDC1 ACTL6A DONSON RALY SKAP1 MATK GPSM1 TRH CD68 KNL1 CD38 GFI1 SLC12A4 OMP SMOX SALL2 KLHDC9 GABARAPL2 SYNPO UMPS CNOT4 FOXN3 LGALS12 AGFG1 BTK RRP12 STX1A NAP1L3 MAOA PDCD4 KLHL24 ABAT DNAJC6 VEZF1 PIK3R1 LTB AP2A2 MAP2K4 CYTIP PTPN2 MAP3K14 CKS1B CD74 KCNMB4 REL NHLRC2 FEN1 UEVLD ZNF92 PTPN5 RPL28 ENPP3 RACK1 CD48 STXBP2 TTC39A FUCA2 CPOX DDIT3 CLDN5 CPSF1 CLC MTHFD1 HOXA7 EIF5A SELL GTSE1 BCL3 GUCY1B1 RHBDF2 IDH2 ARMCX3 TNNC2 PDIA3 MCM8 APOBEC3D TBL1X FOXO1 STMN3 TTC7B SGMS1 PPRC1 JAM2 SNX21 ZNF462 THRA DPYD CHRM3 SLX4 PELO THOP1 ZNF578 ACLY HIPK2 ZNF823 ACOT4 NPR3 FUT8 SEC31B ANGPT1 DHRS3 APOL3 TOR1AIP2 CRYGD MAFG SNX8 ATAD3A RBBP8 RGMA SLC25A12 PXMP2 SLC25A29 EGLN1 TM4SF1 DAD1 ABHD5 RHPN1 NCS1 IGFBP5 IFT22 PPBP ATP6V1A FANK1 SPP1 PTPRC RBBP6 ASPM ANKRD6 ABCA7 CDC5L NDRG1 MKRN1 ANKRD26 MSH3 EDARADD H4C13 SPON2 SHCBP1 ZNF254 CLIP3 TGFA SLC35G2 KLF12 ATP5F1C CISH ANLN CENPA CCL28 CENPF TRIB2 HOXA4 HOXB2 SESN1 OXA1L MCM3 ATP2B1 FABP5 KHDRBS2 IL1B PNN PIK3CB GNAZ MND1 SAMD4A CDC42SE2 TROAP FSCN3 PER1 CLEC1B SLC25A24 IL17RB S100A9 PLCL2 SPEG GTF2E1 PDLIM5 SERF2 TMEM204 SUCNR1 B3GNT5 CASP14 BCAS4 DNAJC10 MTHFD2 ACTN1 POLB CHAF1B SBF2 EBPL SMPD1 BDNF HRAS IL10RA POLR3H WDR18 NEIL2 COQ2 PROM1 PPT1 HSCB CCNDBP1 INTS2 GRB2 MTFR2 TBPL1 GMFG UBAC1 DHCR7 PBX4 DLGAP5 CXCL2 ACTN3 ENC1 CRBN RPP40 BCHE PCSK5 GBP1 ALDH2 KLF11 GART CAPZA2 FOS CALCOCO2 CCDC18 C1R RUFY1 SLC17A5 H2AC18 SAC3D1 CORO1C H3C8 BMI1 DHODH DNAJC3 KRAS RRS1 WDHD1 PPP3CC AIF1 LTBP1 PTK2 ALAS1 KANK1 ASB9 HPSE ZNF43 RPL22 CYP1B1 TOP1MT SLC7A8 PF4V1 SPAG16 TBC1D14 GARRE1 CD44 TENT5A RAB1A DOK6 INF2 AMY2B ARHGEF7 IL21R VANGL1 NUCB2 HADH ANO6 APOBEC3B RBMX2 BCL11A NKTR ZNF91 CD37 FLT3 ZNF555 IKZF5 ANTXR2 HSPH1 HNRNPA2B1 RAB18 FSTL1 CITED2 PHTF1 MANF PPP1R15A UPK1A N4BP2L1 ANKRD9 YPEL1 NRIP1 MLEC PIK3C2B PANX1 GPR162 ERLIN1 URI1 SLC16A2 SH3BGRL3 DEF6 ZNF493 BCL6 EBP CDC25C DBN1 FYB1 MBOAT2 NDRG2 THSD1 LNX2 ARL13B UQCC2 CAPRIN1 NRGN ARL11 ARHGAP6 JUN NOXA1 H2AC4 EFCAB14 CTSS NOP56 POGLUT2 DMTN ARG2 FAXDC2 ZFP62 H2AC8 ESPL1 E2F1 ERG ZC2HC1A UCP2 TFEC DSN1 SLC30A5 CSE1L NUDT21 CEP68 DACH1 TNFSF4 TIPARP WDR1 HMGCR COQ8A VASP RGS9 ZNF573 ARPC5 RRP1B ITGB5 MYO9A TMBIM1 CKB ZNF208 KNSTRN KIF2A GEMIN5 RCC1 LIMS3 MAGI1 EPOR BTN2A1 CMTM8 HSH2D CLEC3B VDR FAIM RGS2 H2AC7 SACK1D BLM C11orf24 SLITRK4 THAP10 DDX39A UHRF1 VIM NQO2 MVK SLC38A2 CENPQ COMMD5 BAZ2B MPZL1 SLC2A1 CARD6 HEMGN HLA-G MYOM1 GRAP CRADD SKIC8 MICAL1 HLCS CD80 TC2N FYN GYPA FAAH NLRP1 TIMM9 PDAP1 HERC2 VRK1 NLRP3 SRGAP2 LCE3C FAM177A1 IL16 SSH2 TPM1 TACC1 NR4A2 RAB33A ISG20 ZSCAN2 NCAPG2 RAD18 UNC5B GMPPB KIF23 ZNF595 GMPR ADCK5 MYO18A RHAG MRPL12 CFAP70 LYAR DNM1L NEXN NFATC1 F11R SIDT2 JMY TUBA4A SNX6 PLS3 DTYMK TRIM6 ARHGAP11A TWSG1 HSBP1 DGKD H2AC15 PIGZ C9orf72 RBM19 MICU1 ERMP1 ZNF165 NR1D2 KIF18A ALDH1A1 GNG8 PRDX2 POLR3K GNB5 ZNF319 ABCC5 TBC1D16 THBS4 CD79B JDP2 MKI67 TUBB1 PRC1 GLIPR2 SOCS3 RSL24D1 ICAM2 FBXO34 PSTPIP2 HLA-B PFDN6 TOMM20 SURF4 PRKCB RELB SYTL1 HLA-A EXOSC5 RUNX3 PLK4 NFIL3 TFAM IQGAP2 PINK1 TRIM13 ARF4 INPP1 LRRFIP2 SPTB PMAIP1 S1PR4 TRIM68 SH3TC1 HESX1 LSM5 GNG11 MAPK1 MRPS17 DBI AKR1C3 ICAM3 NFIB H2AC6 FAM110A ATF3 PGBD2 RHOC RNF139 VAPA AKAP17A SDF2L1 RAP2B PHGDH EIF3L KRR1 CD36 WDR4 MCU GATA1 RECQL4 HSPA6 BRCA2 H2BC3 ENO1 LGALS3 SETBP1 SYNE1 MEST GPR146 POP7 RAB11FIP4 SCML1 RNF34 EZR STK24 RPL10 ACP5 AP1S2 HLA-DRA ATP6AP1 HLA-F ZNF675 MTAP TEDC1 H3C3 PIEZO1 CAT CHST11 OXT GP6 ZKSCAN7 CAPS KIZ PCSK6 MAGED1 MOB1B PFKP RAI1 PAK1IP1 APH1B PRG3 PC ZNF600 PLEKHA8 DPP3 SIN3B CBR3 FADS3 NEK6 ENY2 MLLT3 RPL13 PSTPIP1 PTGER4 PTGS1 ZAP70 CENPM SLC25A23 NREP NSA2 YPEL5 DUSP2 DPP4 ORC6 AARS1 SLC20A2 INHBA EMD DISC1 PSMD12 RFX3 SVIL TM7SF2 P2RX2 MVD TEAD4 PIEZO2 ZBTB8A FOSB IFRD1 DEFB132 MAP3K20 MRTO4 SMN1 CXCL1 ZNF85 SPAG5 RPS4Y2 STAT6 NAIP PAXBP1 CASP1 XYLT2 PTPRM HEBP2 PRKG1 PHF14 CLCC1 NAMPT CTTN GNB1 INTS5 PIP4K2A GPN1 EIF4G3 CAVIN2 PLEKHB2 ZNRF1 TRIM7 HLA-C CTHRC1 L3HYPDH DYNLL2 CDCA5 FDX1 GSTK1 HSD17B12 ILK PTPN12 PLEKHA6 AURKB CCNL1 C9orf43 B3GNT6 TMEM205 ACKR3 MOB3C HLA-DPB1 FNBP1 CLN6 RPS4Y1 CHCHD7 XK DCLRE1A CENPU SLC39A7 RAB6B ACSS1 BST2 PTGIR BIRC5 APEX1 BZW2 TRIM22 ANP32E CAP1 BEX2 SFXN4 PTTG2 CLIC6 SLC39A1 RBM12 SCP2 AP1G1 HSPA1L ENPP2 KIAA0513 NLK MGAT4B TRIM50 TPX2 PMPCB TUT7 SLC22A17 LOXL1 ZNF99 CD244 VWF QTMAN IFITM1 MAPRE2 PNRC1 ANKRD36B P3H3 VEGFC ZCCHC4 PRNP SH3BP5 TGFB1 RTP4 EIF4A2 CR1 GABARAPL1 HBB MYLIP BCL2A1 ABCB1 HTR2A H2BC17 UBR7 RGS18 STOM LTA4H DAPP1 SLC40A1 LSP1 S100A8 PTPRCAP BCAP29 SLC16A3 CD70 ENKUR NPRL3 CALD1 NLN ZMYM5 TM6SF1 FNBP4 CEBPA PNPLA3 KCNN4 SELENOK HDC ATP6V1C1 IL4R PPP1R10 MYADM PPP1R3F NUDT13 BAIAP3 SERPINB6 PPIF LIPC HCST ADORA2B PDGFC ANK1 FBN1 PREX1 POLK SNX9 SNCA RPS19 P2RY2 SAP30 PRIM2 PRKACB TLNRD1 MELK DLAT PPP1R9A KCNK6 INSIG1 LRP8 ZNF581 CALB2 SEPTIN2 CDIP1 CDC45 ZNF516 LPXN VPS13C NSDHL PIM3 SLC22A23 POLR3C RIPK2 RAB11FIP1 RPL18 TST ACAT2 AREL1 ACTB ILF2 GLRX HPS5 ADRA2A JAK3 RANBP1 KIF11 EVI2A PRSS50 PIGN NUDT11 APOC1 ING2 HNRNPDL EXOSC10 PSMB9 CYRIB NPTX2 TSLIG1 PDSS1 CD9 HLA-E OPLAH HSPA4L MCTP2 SPACA9 ZNF711 DCAF4 CST3 EPS8L2 PCDH20 ADRM1 PHF11 USP20 HBP1 BTN3A2 HLA-DMA DNTT DZIP3 KIF9 IMPA2 CFAP68 RTN4RL1 CLIC2 ZEB1 TSPAN9 ZNF256 LITAF CYYR1 PTTG1 GIMAP2 UBE2C ZNF550 PRKCQ ID2 BRCA1 FCGR2C GBP2 SYNJ2 RNASE2 PRG2 FOXN2 TP53INP1 CD84 ACOX2 RXRA EGR4 TUBB PPIC SLC25A14 SRXN1 DDAH2 OGFRL1 CDC20 SPATA6 MAGEF1 MAP3K12 SEC24D LZIC CALHM2 AGPAT1 ROBO3 NUB1 NDUFS1 HLA-DQB2 DGKG SLC25A6 CEP83 SPSB3 VCPKMT AURKA LRMDA TEX264 ITGB1 CDH1 TLE5 HLA-DRB5 FOSL2 OSBP2 ADH5 CTNND1 RYR2 BANK1 ARMCX2 SLITRK6 LPAR5 FAM43A PRAM1 KLF10 FHOD1 AKR1C1 EMP1 NDC80 MT1E PCLAF SHMT1 CASP3 LAG3 SLC37A1 CAMLG RPL10L KCNK17 PLEKHG3 IGBP1 OAT LAMB3 CEMIP2 CTNNBL1 CLDN10 IRF5 TMED9 ABTB3 KBTBD8 PCDH11Y GOPC SSTR2 E2F5 TNFAIP2 ME1 BMP6 PLA2G7 AMPD3 DEFA3 NUDT15 H2AX CORT DPEP2 HHEX TCF7L2 TMEM243 LIMS1 TNFAIP3 FBXL5 LTC4S SUMO3 GNAI1 MSMO1 LEAP2 H2BC9 LEPROT IL2RA BDH2 SCARB2 CTNNAL1 EPAS1 MMP28 H4C2 SP110 NEK3 PAIP1 CD63 ADA CPSF2 GK2 GBP4 CALR FAM50A REPIN1 PNMA1 SYNGR1 GPT2 ZNF587 CAPRIN2 POU3F2 FBXO6 HLA-DMB UACA ZMYND11 SPA17 PCNA HSPG2 PACSIN1 EMILIN1 CNIH1 PURB EPSTI1 CDC27 ARMCX1 PDZD8 MCCC2 SCD MFAP4 JPT1 EIF3F CD302 ABCC4 MAN2A1 UBE2F ARHGEF9 DCXR CYTH1 SERPINI2 TNNT3 CDC26 TECPR2 AIF1L DENR TIMM8A AK1 FLNA SMAD3 TIMELESS LCN2 CCDC125 TMEM234 ARL9 SMO ABCC3 ADAM10 PILRB MTSS1 ACRBP TUFM ATL1 DESI2 HOXB6 AKIRIN2 PCNX1 LINS1 GIMAP1 HOXA9 CLCN3 AQP1 VEGFA TOM1L1 NDUFS2 KNTC1 IDH1 CLGN HHAT LUC7L3 BBC3 PPP1R14A SRSF5 HBD NPM1 GALNT14 UPP1 RGCC MAN1A1 SLC25A27 LCP1 FUT1 TAF7 TIMP3 TRAF3IP3 CRIP2 APBB1IP FAM53C FASTKD4 SELENOP SLC35D2 CDADC1 MMP7 LY6G6D PTPRE BTBD6 ADAM28 MRPL23 BBS2 GKAP1 SLC29A1 TRPV2 NFKBIZ ZNF354A LMNB1 ATAD3B RNF130 EHD3 TARBP1 DDIT4 SPPL3 CEP15 H1-0
